Paper: PMC10315438
Gene lists read by software from the paper's tables and supplementary files (Rummagene). Names were converted to human gene symbols, whatever the organism studied; row order is not kept.

Column: v2.xml-Table_1-SIRT
Genes (18): HDAC1 HDAC10 HDAC11 HDAC2 HDAC3 HDAC4 HDAC5 HDAC6 HDAC7 HDAC8 HDAC9 SIRT1 SIRT2 SIRT3 SIRT4 SIRT5 SIRT6 SIRT7
